Paper: PMC6785444
Source: Rummagene, which extracts columns of genes from supplementary tables. Genes are given as human symbols even where the study used another organism, and not in the table's order.

Column: MGG3-7-e00943-s003.docx-0-Gene_name
Caption: FBN1 gene. Collagen typing in cultured fibroblasts of his skin biopsy was normal (Data **S3**)  Click here for additional data file
Genes (5): TAGLN, ACTA2, MYH11, TBP, CNN1
